Gene lists read by software from the paper's tables and supplementary files (Rummagene). Names were converted to human gene symbols, whatever the organism studied; row order is not kept.

Genes (15): ACAN, ADAMTS4, ADAMTS5, CCR2, COL1A1, COL1A2, COL2A1, COL3A1, COMP, CXCL6, HAS1, HAS2, HAS3, PIEZO1, PRG4
Column: JOR-43-292.nxml-Table_1-Gene

Genes (20): ACAN, ADAMTS4, ADAMTS5, CCR2, COL1A1, COL1A2, COL2A1, COL3A1, COMP, CXCL6, HAS1, HAS2, HAS3, IL10, IL4, IL6, MMP13, MMP3, PIEZO1, PRG4
Column: JOR-43-292-s001.docx-0-Gene

Paper: PMC11701414
